Paper: PMC7952454
Gene lists read by software from the paper's tables and supplementary files (Rummagene). Names were converted to human gene symbols, whatever the organism studied; row order is not kept.

Column: fimmu-12-629922.nxml--Nuclease
Caption: functions and their contribution to pathologies in both mice and humans are summarized in **Table 1**  Comparative analysis of murine and human nucleases and NA-processing enzymesDNASE1DNASE1L1DNASE1L3RNASET2DNASE2ADNASE2BPLD3/PLD4DNASE1L2TREX1RNase H2 complexSAMHD1ADAR1RNA ExomeEndo G
Genes (10): RNASET2 DNASE1 DNASE1L1 ADAR DNASE2B DNASE2 TREX1 DNASE1L2 SAMHD1 DNASE1L3
